Gene lists read by software from the paper's tables and supplementary files (Rummagene). Names were converted to human gene symbols, whatever the organism studied; row order is not kept.

Genes (8): HLA-DPA1, HLA-DPB1, HLA-DQA1, HLA-DQB1, HLA-DRB1, HLA-DRB3, HLA-DRB4, HLA-DRB5
Column: v319.xml-Table_2-HLA_class_II

Paper: PMC10524506
